Source: Rummagene, which extracts columns of genes from supplementary tables. Genes are given as human symbols even where the study used another organism, and not in the table's order.

Genes (6): COL2A1 GAPDH MMP13 SOX9 MMP3 IKBKB
Column: mmc4.docx-1-Gene

Paper: PMC7957119
